Paper: PMC12009700
Gene lists read by software from the paper's tables and supplementary files (Rummagene). Names were converted to human gene symbols, whatever the organism studied; row order is not kept.

Column: Table1.docx-0-Gene
Genes (6): ARHGEF38 MSMB KRT15 KRT23 NEFH SLC14A1
